Gene lists read by software from the paper's tables and supplementary files (Rummagene). Names were converted to human gene symbols, whatever the organism studied; row order is not kept.

Genes (72): PPP2R2A, ETF1, PCDH7, SSB, STT3A, UBA2, HSD17B3, CETN3, C19orf25, FGFR1, NT5M, CYP2C8, DES, MSR1, CDX1, TTLL1, INSR, IL33, PEX11B, FMO5, CMTR1, GSR, CASQ2, SPEF2, TTK, MYBPC1, TIAM1, FLNB, MASP1, GDF9, WDR70, MUC4, L1CAM, KLRB1, PAIP1, OR4F21, NPC1, KLC1, EPHA2, RAPGEF2, HAUS5, NOTCH2, GTF2A1, SNPH, LIPC, ITGAE, PDLIM3, GPR19, RBMX, FAM3A, GCGR, JAM2, SLC12A1, MSI1, RPA3, IL18, PHF2, F2R, TBP, KCNA1, KCNK16, IFI6, TJP1, CTDP1, CRYGC, GALK1, POLR2I, TCF4, KARS1, S100A10, CCK, ARFGEF1
Column: NIHMS629713-supplement-Supllementary_information_2.xlsx-S_Table_6-Copy_Number-Unnamed_42
Caption: matched normal material from 230 previously untreated lung adenocarcinoma patients who provided informed consent (**Supplementary Table 1**)

Genes (74): F2R, BRF1, GRIN2B, SNRPN, CBARP, NPR1, CYP2C9, DACT2, FSCN1, BRIX1, IARS1, AADAT, ZNF236, S100A11, MRPS30, MVK, RUNX3, PSMD2, SERPINB2, WDR17, CARD6, CRYGD, MAGEA1, GBE1, NEFM, COPS5, ITPRID2, GJA5, SAMM50, SAMSN1, LTBP2, PTP4A1, SELENBP1, GALE, CHD1, TUBGCP5, STT3A, UBR2, KCNA5, FUNDC2, PDE6B, ENO1, TCF21, KLRC1, CLRN3, CD80, TPTE, PPP3CC, GCGR, MAF, DTYMK, GTF2E2, SOCS6, LSM14A, NDUFB5, GLRX, CETN3, KCNK17, PSMC4, MFAP3L, LTK, DMAC1, FGL1, TMEM147, MYF5, PRKACG, F2RL1, KCNJ1, TP53BP1, GID4, HTATSF1, MNT, MATK, GH1
Column: NIHMS629713-supplement-Supllementary_information_2.xlsx-S_Table_6-Copy_Number-Unnamed_43
Caption: matched normal material from 230 previously untreated lung adenocarcinoma patients who provided informed consent (**Supplementary Table 1**)

Genes (75): SP4, MAP1A, KCNA6, MYH1, PSMD8, SPANXA1, CD2, F2RL2, SORD, UHRF2, TTC3, TYRO3, NIPA1, DAAM2, BRCC3, CTLA4, KLRC2, MUSK, MC1R, MARK3, PDZK1, ATP8B1, RRS1, LMBRD2, PRPF3, PTCH1, CYP2C18, C6orf118, ATXN10, F2RL1, TTN, MYBPC1, TCP1, RFC4, RASSF2, SFTPC, KCNJ5, EEF1B2, PPP2R2C, MYO1C, KCNJ1, ADAMTSL5, ZFP42, GALNT7, LOXL2, POP4, GTF2H2, SFN, SLC14A2, GH1, FNTA, MAGEA2, CCL28, GUCY2C, GCM1, MYF6, GAPDHS, S100A12, ADAM29, NRG1, CKMT2, NEFL, BTBD9, TXNL1, SUB1, OPA1, MLLT1, GH2, BAGE5, EPB41, CHD1, HIF1A, CD86, GLB1, GJA8
Column: NIHMS629713-supplement-Supllementary_information_2.xlsx-S_Table_6-Copy_Number-Unnamed_44
Caption: matched normal material from 230 previously untreated lung adenocarcinoma patients who provided informed consent (**Supplementary Table 1**)

Genes (74): WDR27, CHST6, MAGEA3, SERPINB5, PWWP2B, CYP27A1, VWA5A, KCNJ5, TNFRSF8, MYO1F, HCST, NRIP1, UBE3A, SERPINB7, CLDN11, TMEM267, NUP88, EMB, UTS2R, DRC3, SLC23A2, CYP2E1, WIPF1, NCBP1, LPL, FAM90A7, ERCC8, BAGE4, ZDHHC9, MRPS12, NDUFS7, EPHA4, PDZD2, HSPA2, MYL2, ADAM2, F2RL2, KLRC3, SPATA4, SPINT1, GNAI2, TAFA5, SEC22B, PI4KB, BICRAL, S100A13, MYH2, ATXN3, MEIS2, GYS2, TWIST1, FBN2, CKMT2, GCLM, EPHA8, SPIDR, RORB, ANXA10, KCNJ8, NKX3-1, FOXP4, LOXL2, RNGTT, MYF5, ONECUT2, CLDN22, QDPR, GPR3, GH2, GZMA, H2AB3, ZBTB32, ENTPD3, SLC7A2
Column: NIHMS629713-supplement-Supllementary_information_2.xlsx-S_Table_6-Copy_Number-Unnamed_45
Caption: matched normal material from 230 previously untreated lung adenocarcinoma patients who provided informed consent (**Supplementary Table 1**)

Genes (76): SRP14, GNAT1, OR1D2, ATPAF2, SHB, TBX18, IAPP, MKRN3, MROH2B, GPS1, PPP1R12A, MSR1, DYNLT2, MCAM, CD47, MFAP1, RPL35A, CD53, MAGEA4, TAF8, AP3S1, HSP90AA1, KLRD1, GIP, MVD, VPS4B, OTUD7A, RAB39B, SULT4A1, KLRB1, AGXT2, FER, FBN2, MYF6, PKLR, DES, LSR, ERCC8, SLC18A1, PAK2, MAP3K9, NFIL3, CHAF1B, MTCH1, ENPP6, EPHB2, BRD10, SPRR1A, VWA5A, SERPINB8, HPF1, ERBB4, ZNF12, MYH3, CYP17A1, KLHL2, GADD45B, TFDP3, GATA4, PAOX, HMGN2, LPL, PCM1, UPK1A, GNAI3, SGK3, HAT1, FAM90A8, GZMK, RFC1, SIRPB1, CHD1L, FBXL7, RPS16, TNFRSF11A, BAGE3
Column: NIHMS629713-supplement-Supllementary_information_2.xlsx-S_Table_6-Copy_Number-Unnamed_46
Caption: matched normal material from 230 previously untreated lung adenocarcinoma patients who provided informed consent (**Supplementary Table 1**)

Genes (73): SLC7A9, CYP26A1, TRA2B, SCRG1, GRB2, SYNJ1, PDGFRL, AGPS, IFI27, MCAM, HEXB, ACSL3, THBS1, PRKAB2, CCDC167, MBD2, SERPINB10, DYNLT1, KCNV2, CD58, SYK, NINJ1, EGFLAM, HMGCL, SPECC1, SEC23B, ITPR2, NNT, RGS12, MSRA, GOLGA4, IL17REL, PDE4DIP, AP3S1, SPRR1B, CPLANE1, HNRNPM, MAGEC2, TRPM1, AIMP2, CDC25A, FER, MYH4, KMT2A, RIBC2, NEIL3, EXTL1, GNGT2, LAG3, PCYT1A, GNAT2, FXYD7, FGF1, GFRA2, MYL2, PRR18, KLRC1, FAM90A18, GAB3, CLTB, MSR1, NFYB, USP49, HMGN3, STC1, EBF3, ASB5, ALDH6A1, DLX1, OR3A1, RYR1, CHMP1A, ZNF516
Column: NIHMS629713-supplement-Supllementary_information_2.xlsx-S_Table_6-Copy_Number-Unnamed_47
Caption: matched normal material from 230 previously untreated lung adenocarcinoma patients who provided informed consent (**Supplementary Table 1**)

Genes (74): MIEF2, KLRC2, PNOC, PSMB4, FN1, FHL5, SCN1B, HSPG2, HINT1, COX7C, MYH8, UFSP2, SETDB1, ST6GAL1, SPRR2A, MYO1E, SERPINB13, JMJD7-PLA2G4B, NCAM1, DUX4, ZNF507, MAGEA6, OR3A2, CYYR1, TTC33, NPR2, GSTM1, MSRA, GLIS3, DENND6B, NOP56, OR4N4, CLDN8, ARFGAP3, DMBT1, VGLL1, XCR1, FAM90A9, NADK2, WRN, TSHZ1, MAFK, TLE1, BRPF3, NDUFB1, C6orf120, FOXD1, PARP8, TJP1, EYA3, UTS2R, LRP6, CTAG1A, NDUFA7, FXYD5, RNF4, PRKRA, PSTPIP2, PLCG2, DLX2, NOS1, CISH, KMT2A, CDA, GNRH1, THBS2, NEFM, KCNA1, TCERG1L, PPP1R12A, SERPINI1, CLTB, GRIN2C, ITPK1
Column: NIHMS629713-supplement-Supllementary_information_2.xlsx-S_Table_6-Copy_Number-Unnamed_48
Caption: matched normal material from 230 previously untreated lung adenocarcinoma patients who provided informed consent (**Supplementary Table 1**)

Genes (70): GSTM2, NFRKB, NAP1L1, NTS, GBX2, SV2A, SMC1B, HAUS5, GPATCH1, TLE4, PSMD7, NEFL, SOX2, FUOM, KLRC3, PALLD, ACAA2, PIAS2, FABP3, TP53BP1, SUPT5H, MYO5A, P2RX1, TNFAIP3, UGT3A1, RPL9, DDX60, SERPINA5, MYH10, PIK3C3, SLC5A10, NTRK2, NCAM1, NEFM, ADAMTS1, CDK11B, PSMD4, PIM3, AP2M1, DNA2, SLC25A12, KCNA5, HMGCR, GPR27, GSR, AMACR, BAG2, GNMT, RWDD4, MAGEA8, SPEF2, RBCK1, HTR1D, CRHBP, DYNC1I2, PPP2CB, SPRR2B, NFIC, SNAP23, JAG2, RBMX2, GDF9, FAM90A10, GPS1, FZD3, SERPINI2, MAD1L1, COX7C, H3-3B, LTBR
Column: NIHMS629713-supplement-Supllementary_information_2.xlsx-S_Table_6-Copy_Number-Unnamed_49
Caption: matched normal material from 230 previously untreated lung adenocarcinoma patients who provided informed consent (**Supplementary Table 1**)

Genes (71): M6PR, CDC20, MSTN, NFYB, PIK3CA, RPL13, HAPLN1, JAKMIP3, HLF, URB1, BHLHE22, PRICKLE4, GFRA3, PRIMPOL, KLRD1, ZNF345, CD226, PPP2R2A, SST, TYRO3, POLR3F, OARD1, GTF2E2, NRTN, GPX1, CIMAP1B, UTRN, NEFL, ABCB11, DTYMK, CLCN2, SNAP91, MYO1C, S100P, HTR6, CRHBP, KLC1, KCNA6, HSD17B4, NNMT, P2RX5, RBM8A, GSTM3, TUSC3, MAGEA9, PGF, PMAIP1, EIF3B, NDN, NIPBL, PLPP6, CTDP1, CAPSL, ADAMTS12, H2AB2, PSENEN, GRB2, NKX3-1, FGR, ZFAND5, TYROBP, ROR2, CDKN2AIP, HERC2, STK26, OAS1, RAB13, KRTAP13-1, RRP7A, NFRKB, DNTT
Column: NIHMS629713-supplement-Supllementary_information_2.xlsx-S_Table_6-Copy_Number-Unnamed_50
Caption: matched normal material from 230 previously untreated lung adenocarcinoma patients who provided informed consent (**Supplementary Table 1**)

Genes (73): NNMT, KCNJ8, ID3, RFX5, NRG1, DEFB107B, NEDD4, MRPL15, MCAT, SOCS6, TFRC, CDC42, SASH3, CRYZL1, TRIML2, ZNF302, UBE3A, SMCR8, UQCRFS1, DOCK1, FAM149A, PIP5K1B, CCR1, GRIN2C, CLIP3, SERPINA1, NPAT, MRPL2, STK32C, NKX3-1, CHODL, CARD6, GSTM4, PPP3CC, KIF6, PAFAH1B1, FHL3, OAS2, GLRX, OAZ1, SF3B4, GRM2, GLS, MAGEA10, ICAM2, MALT1, UBXN8, SPRR2D, LAG3, EZR, RBBP9, B3GALT1, CSF1R, ST3GAL2, EEF1B2, CASP8AP2, GOLGA6L1, MAPK4, SH3BP2, NOS1, PLD1, HAPLN1, PCM1, H2AB1, HSPA4, SYCE3, RAI14, LTBP2, OMD, DNAH11, MGP, NUP88, SNURF
Column: NIHMS629713-supplement-Supllementary_information_2.xlsx-S_Table_6-Copy_Number-Unnamed_51
Caption: matched normal material from 230 previously untreated lung adenocarcinoma patients who provided informed consent (**Supplementary Table 1**)

Genes (73): PDGFRL, SNTB2, NR3C1, SPRR2E, CCDC110, HTR1F, SERPINA4, GOLGA8G, UGT3A2, TSPO2, SOD3, CDKN2C, CSF1R, HTR1A, PALM, DEFB104B, ADAM7, ATP6V1H, MTOR, LDHB, OR1D2, WASHC1, TNFRSF9, NPAT, DOP1B, OCA2, SERPINF1, CSF2, LIN37, H3-3B, PPIG, TAX1BP1, RIT1, FBXO4, SYNCRIP, LSM14A, OGN, TXNL1, LMBRD2, PIAS3, POLR2H, MRPL58, KLRB1, TXNL4A, F8A2, DSTN, RAB27B, PCM1, OAS3, NRGN, IKBKB, NTS, SFRP1, CDC14B, GSTM5, MKRN3, MARK3, ETV7, CT55, MGST1, GTF2H2, THPO, VIP, TGM5, LRP2BP, CCR3, EPHA4, MAGEA11, USF2, FBXO8, PARVB, GPC1, DUSP5
Column: NIHMS629713-supplement-Supllementary_information_2.xlsx-S_Table_6-Copy_Number-Unnamed_52
Caption: matched normal material from 230 previously untreated lung adenocarcinoma patients who provided informed consent (**Supplementary Table 1**)

Genes (73): CD52, SPRR2F, SLC7A10, OPCML, FOXI2, SEMA6C, NDUFA9, SLC30A4, TNFRSF10D, GZMA, MAX, P2RX4, TEC, LIPG, PLCB2, STOX2, CSNK1A1, PPP2R5C, CIRSR, IDO1, POLI, IL3, FOXK2, SAGE1, CYP4V2, POLR2E, GAPDHS, FXR1, SNTG1, UNC5CL, TOM1L2, OR3A1, HYAL1, STMN1, PDGFRL, ERBB4, PPIP5K1, CCR4, SKAP2, SFTPC, PAX5, SLC35A1, ECHS1, PER1, PNOC, NRGN, GTF2H2, NCAPH2, SPG7, LIPI, EPM2A, KCNE2, HMGCS2, PPP1R2, CSF2, ZFP36, KLRC1, HLF, PPIL1, OAS1, LRP6, RORC, CMKLR2, DROSHA, FBP2, RNF24, RBBP8, DEFB106B, NIM1K, MAGEA12, FUCA1, F8A3, C1QTNF3
Column: NIHMS629713-supplement-Supllementary_information_2.xlsx-S_Table_6-Copy_Number-Unnamed_53
Caption: matched normal material from 230 previously untreated lung adenocarcinoma patients who provided informed consent (**Supplementary Table 1**)

Genes (69): PEX3, OAS2, MATN1, NOP2, ATXN3, RPS27, GZMK, LTBR, BPNT2, RANBP3L, TAT, ADNP2, IMPDH2, SPRR2G, DEFB105B, GPR35, ITGA3, AQR, RCC1, TNFRSF10C, ACSL3, IL4, CCR5, PRKCI, HSD3B1, ONECUT2, TP63, MAPK6, SLC45A2, GTSE1, KLRC2, UBOX5, EGR2, MDGA1, P2RX7, PCSK5, IFI6, TREM2, HARS1, RWDD2B, EMB, CFAP97, CYTH3, POLR3C, LGMN, SLC7A2, ZNF146, TSHZ3, GRHPR, MCF2, LOXL2, PDLIM3, ZBTB32, HOXB1, CSNK1A1, PFAS, ZNF280C, OPCML, OR3A2, CSNK1G3, FUT9, POLRMT, SLC47A2, TLK1, RIT2, PPP2R2A, TLR1, PNOC, PAFAH1B2
Column: NIHMS629713-supplement-Supllementary_information_2.xlsx-S_Table_6-Copy_Number-Unnamed_54
Caption: matched normal material from 230 previously untreated lung adenocarcinoma patients who provided informed consent (**Supplementary Table 1**)

Genes (69): RAB27A, HOXB2, OLIG2, P2RX1, HEXB, MROH2B, MAP2K2, EIF4EBP2, CHRD, GRAMD1A, ARMC1, SLC18A1, PSEN1, PFN1, TNFRSF10B, TREML4, CHI3L2, CSNK1G3, IL5, LPL, TREM1, MAP3K9, OAS3, GABRD, POU2AF1, PNRC1, A4GALT, NFE2L3, SPOCK3, DHRS9, HDLBP, TXNIP, BTBD3, FN1, M6PR, ITGA9, RNASET2, TERF2, MBNL3, MECP2, ITGB4, RICTOR, VPS4B, ARHGAP11A, MASP1, EIF3J, VCAN, PAFAH1B2, HSD3B2, RXFP3, DEFB109B, RPL17, ZNF571, MFAP2, TXK, PPP2CB, DPF1, NTF3, PPP3CC, ENTREP1, PGM5, KLRC3, HARS1, PEBP1, SH3RF1, S100A1, PHLPP1, SPRR3, CCR8
Column: NIHMS629713-supplement-Supllementary_information_2.xlsx-S_Table_6-Copy_Number-Unnamed_55
Caption: matched normal material from 230 previously untreated lung adenocarcinoma patients who provided informed consent (**Supplementary Table 1**)

Genes (66): RPL7L1, PSMC1, LTBP4, NEDD4L, STAR, S100A2, P2RX4, EGFLAM, OPN1MW2, ZNF19, PHF14, ITIH1, HINT1, ASCC3, AGFG1, MOV10L1, ZFR, LCMT2, EIF2B5, HAMP, TNFRSF10A, GALE, NKX2-5, MPP1, AADAT, MSR1, PAH, SERPINB3, HEXB, MTMR11, PPP2R1B, CLCA1, PLCB1, OLR1, CHD7, SFTPC, KCNJ2, P2RX5, IL6ST, LSR, MGP, JMJD7-PLA2G4B, RIMOC1, KLRD1, FRZB, PITPNA, PHF2, PPP2R2A, HOXB3, UCHL1, MRPS10, POU2AF1, ALDH6A1, MAP2K7, PSMD2, VPS72, STX11, KLHL41, RAD51, SPCS3, MTHFR, TJP2, IGSF3, VCAN, ZNF516, EMX2
Column: NIHMS629713-supplement-Supllementary_information_2.xlsx-S_Table_6-Copy_Number-Unnamed_56
Caption: matched normal material from 230 previously untreated lung adenocarcinoma patients who provided informed consent (**Supplementary Table 1**)

Genes (72): SMIM9, USP13, CTIF, GDA, P2RX7, SLC12A6, WDR7, SLC7A2, TBC1D28, GAD1, FGF17, ERCC6, MNAT1, MGST1, NADK2, NKX2-5, NBL1, S100A3, UGDH, RETREG1, VPS26C, PPP2R1B, URI1, HOXB4, PDE6H, TCHH, TREML1, PTS, PTX3, TRIML1, MSRA, CLCN6, CEP162, PRODH2, PPP3CC, IL13, STC1, SIRAL2, TRAPPC11, HDAC9, MTCP1, GASK1B, PAWR, TBC1D22B, FRG2B, KCNJ16, HMGCR, FXYD7, SNAP23, HINT1, SERPINB4, ZNF23, MLLT11, PLCXD3, UBE2E3, DNAJB2, KCNA2, RORA, GJA4, PLD2, CTNNA1, PRND, COL7A1, ITIH3, KRAS, PAFAH1B1, PPP3R2, MOSPD1, ABCD4, PSPN, FAM90A14, SYNJ2
Column: NIHMS629713-supplement-Supllementary_information_2.xlsx-S_Table_6-Copy_Number-Unnamed_57
Caption: matched normal material from 230 previously untreated lung adenocarcinoma patients who provided informed consent (**Supplementary Table 1**)

Genes (72): FLRT3, CPA6, HSD17B4, TSHZ1, LAG3, MAP7, CDK17, NEFM, TACC1, MTM1, TTC38, S100A4, MTMR12, SLC14A1, SERPINF2, ANKRD37, SPRN, PEBP1, SPAG11A, ITIH4, FGF8, DOK2, MTX2, GALNT7, USP16, RAP2C, UGT3A1, RAD51B, CENPU, IRF1, SFTPC, PRTN3, TUFT1, PIGN, GNA14, FCGBP, DAB2, NDUFA9, RARRES1, NECTIN1, GALNT3, TDRKH, SAYSD1, HERC2, CHST8, RAPGEF5, GJB3, SERPINF1, PIK3C2G, KCNA3, NPPA, RASGRP1, WFS1, CLCNKA, GAN, PRKACG, MTHFD1, SLC18A1, HOXB5, HMGCR, HCN1, KPNA2, FXYD5, KRTAP15-1, CILK1, COL8A1, RYR3, CLDN1, HSPD1, CDRT15L2, PTS, CTNNA1
Column: NIHMS629713-supplement-Supllementary_information_2.xlsx-S_Table_6-Copy_Number-Unnamed_58
Caption: matched normal material from 230 previously untreated lung adenocarcinoma patients who provided informed consent (**Supplementary Table 1**)

Genes (68): MELK, H2AC18, NPPB, FGFR2, PDCD5, SCG5, LAMB2, MOK, SNURF, SLC7A2, CAPSL, CD160, HSPA4, STC1, HOXB6, TRERF1, GBX2, DBN1, C5orf34, SLC7A5, PAH, POTEB, POLR2A, LATS1, PTBP1, PER1, GJB5, RDX, NECTIN1, NINJ2, RTTN, NPS, CP, LAMP5, WDR70, HSPE1, MAP3K13, LDHB, SERF2, CTNND2, KCTD15, NSD2, BCORL1, SNRPD1, MTMR7, HSD17B4, NEFL, NDUFB1, ISL1, CCT8, NCKAP1, S100A5, CLCNKB, CLDN22, PLXNB3, SOX17, ACAA2, PTCH1, KCNA10, LGALS3BP, DEFA1B, RFC4, GPATCH1, SLC25A3, ANKRD6, PRB1, WRN, NATD1
Column: NIHMS629713-supplement-Supllementary_information_2.xlsx-S_Table_6-Copy_Number-Unnamed_59
Caption: matched normal material from 230 previously untreated lung adenocarcinoma patients who provided informed consent (**Supplementary Table 1**)

Genes (68): DNAJC21, KCNG2, PAWR, KCNC4, SS18, PLEKHF1, SEL1L, OPRD1, BTG3, SPANXD, CMC4, NOP2, ADIPOQ, PEX39, ITGA1, CDK10, NKX3-1, LLGL2, SIX6, ZBTB5, MIOX, RPSA, HELT, QKI, CD226, ENTPD4, LRFN2, CELF3, H2AC20, PRB3, GDF2, MSTN, WWC2, FZD3, GPR176, SLC28A2, HSPA9, SLC18A1, OPN1LW, RAPGEF4, BRIX1, NELFA, HTR2B, SLC12A1, GNB1, DYRK1B, HOXB7, RPS25, CPA3, PTPRS, ANXA2R, HPF1, HSPA4, DAB2, S100A6, IRAG2, PTPN3, PSENEN, DMXL1, AP5Z1, PSMB6, RDX, PLA2G1B, CHCHD7, PLK3, RIMS1, SPEF1, PFAS
Column: NIHMS629713-supplement-Supllementary_information_2.xlsx-S_Table_6-Copy_Number-Unnamed_60
Caption: matched normal material from 230 previously untreated lung adenocarcinoma patients who provided informed consent (**Supplementary Table 1**)

Genes (66): S100A7, SFN, RPA1, KCND3, HSPA9, DHFR, ARL4A, SYT4, DAP, KCNK6, VPS45, IK, TBPL1, LPO, NTF3, FAM90A19, ITGA2, RENBP, PRB4, TGM5, RPL35A, IDH1, DOP1A, PMCH, PCM1, RAD23B, C5orf22, ZNF302, SALL3, PAFAH2, RUBCN, MBTPS1, COBLL1, CLXN, ADAMTS5, SNRPN, CNN3, MALT1, DNAAF9, RBM42, GLS, ZNF141, GNE, SPANXC, CDK17, SRSF5, SERPINA5, HOXB8, GDF10, LRP6, PFN1, CPNE5, SC5D, RPS25, RFX2, TUSC3, H2BC21, STC1, TTC23L, INSYN2A, CPB1, HTR1A, CEP44, LTF, PRR5, PHYHIP
Column: NIHMS629713-supplement-Supllementary_information_2.xlsx-S_Table_6-Copy_Number-Unnamed_61
Caption: matched normal material from 230 previously untreated lung adenocarcinoma patients who provided informed consent (**Supplementary Table 1**)

Genes (66): H4C14, MOV10, ECE2, IGFLR1, GPNMB, MAP7D3, SLC25A3, SORD, CSPP1, NEIL3, POLE, PDGFRL, DIAPH1, MAP4, MORC3, SHBG, CDH20, OIP5, PPIP5K1, SNX25, PGF, ZNF292, RPS15, HTR1A, DBN1, POGZ, CCL28, PAX7, HOXB9, UBXN8, RPL10, LIN37, GPR3, PITPNA, SCN2B, WRN, TNKS, C6orf132, TRA2B, MAFG, LTBR, TAF1C, KRTAP13-4, GORASP2, CPN2, IK, SLC8A3, SEMA4D, WTAP, CNR2, ZFAND3, SC5D, TXNL4A, GPC1, SLBP, ZNF254, GFRA1, KCNN2, SORBS3, TAF4B, IL3, SP110, PRH1, OLR1, S100A8, TRMU
Column: NIHMS629713-supplement-Supllementary_information_2.xlsx-S_Table_6-Copy_Number-Unnamed_62
Caption: matched normal material from 230 previously untreated lung adenocarcinoma patients who provided informed consent (**Supplementary Table 1**)

Genes (69): SLC2A4, GLUD1, PDE3A, AKAP12, CPOX, PPP1CC, PLD2, PLA2G1B, RPS28, FZD3, SCN2B, ICAM2, PLAT, SLC10A1, RPRD2, IK, GRIK3, ADAM18, AQR, TREML2, S100A9, SPTLC1, PRH2, PRDM9, SERPINA1, ADAM7, SLC7A10, SCN4B, POTED, USP10, SLC6A8, NGF, COL8A2, ZNF705G, DOCK2, GPR101, RORB, POLI, CFAP96, GMFG, KIF2A, NPM2, TMEM144, SHOX2, PEX14, TCF4, ABCC5, PANX2, DMXL1, IL4, BAHD1, STK39, LGALS9B, MDN1, MAP3K3, CLDN14, SPINT1, CMKLR2, PIP5K1A, IL3, AGR2, IGFBP2, CDH19, M6PR, MITF, ACOX3, UGT3A2, CBR4, VCPIP1
Column: NIHMS629713-supplement-Supllementary_information_2.xlsx-S_Table_6-Copy_Number-Unnamed_63
Caption: matched normal material from 230 previously untreated lung adenocarcinoma patients who provided informed consent (**Supplementary Table 1**)

Genes (68): PGD, GOT1, DCTN6, TIMM21, USP26, DHFR, CA14, PREX2, GPR35, TNK2, MPO, CCDC152, IL3, GADD45G, SOX3, KRTAP7-1, SDCBP2, TTR, SRP14, TNFRSF10D, SDHD, IL4, NIM1K, TNPO1, HCRTR1, CRYGS, TUSC3, SERPINA4, SOX15, ADAM9, TGFB3, CPZ, IGF2BP3, C19orf12, PNOC, SAFB, COL9A2, GARRE1, GOLPH3, IGFBP5, TSHZ3, SECISBP2L, PARVG, BCAR1, SCN4B, ADNP2, PDE6H, KCNK16, S100A10, TMA16, METTL5, PRKAB1, PHACTR2, SERPINF2, LTN1, UFL1, PMCH, IL5, MRPL58, PTMS, DPYSL3, NHLH2, SHB, ANXA9, MGP, FAN1, SI, MLH1
Column: NIHMS629713-supplement-Supllementary_information_2.xlsx-S_Table_6-Copy_Number-Unnamed_64
Caption: matched normal material from 230 previously untreated lung adenocarcinoma patients who provided informed consent (**Supplementary Table 1**)

Genes (70): SNX5, SPIN1, NOP14, KIRREL2, DIAPH1, ZNF24, MGST1, PIGH, UBXN8, RANBP3L, PNMA2, KRTAP8-1, TNFRSF10C, MOBP, ST6GAL1, TOMM6, RRP36, UFSP2, OR4M2, TRIM37, TCF12, TNFAIP2, GRB14, ITGA10, IL4, POLE, LMNB1, CCL25, S100A11, OLA1, PHLPP1, FOXK2, SYK, VPS9D1, PRLHR, PSMD9, IL5, POLR2A, MAPKBP1, CERK, ST3GAL4, CSTA, GRAMD1A, RAX, VAMP2, IHH, DRD1, ARHGAP11A, SDHD, NBPF14, PTPN6, KDELR2, DDX60L, CLDN17, ZNF536, NOTCH2, FRG2, PHF3, RNF170, COL11A1, ADAM7, ALG3, HDAC1, TMEM267, BCLAF1, PIK3CD, POLB, PIK3C2G, PHF6, IL9
Column: NIHMS629713-supplement-Supllementary_information_2.xlsx-S_Table_6-Copy_Number-Unnamed_65
Caption: matched normal material from 230 previously untreated lung adenocarcinoma patients who provided informed consent (**Supplementary Table 1**)

Genes (66): IL9, POMK, IL13, PRB1, HEMK2, LCE2B, LCMT2, SLN, ZBTB48, PPP2R5C, IL5, CTNNB1, KCNK17, SSR4, SKIL, RICTOR, ZNF236, SLC26A2, TAL2, UST, ADAP1, LNPEP, ST3GAL4, ZFP14, TNKS, KRTAP11-1, TP53, PSMB6, FAM193A, DNAH5, TNFRSF10B, PLA2G2A, COL16A1, ORC3, NRAS, MST1, NDUFA9, KCNMB2, PPP2CB, PEX11B, EFCAB6, ANKRD27, S100A12, TRAF3, DDX60, PPP1CC, TNFRSF10D, SGTA, KIAA0513, WDR17, ADAM28, TMEM230, GPR26, PTPRO, GOLGA8A, AGXT2, NME1, CXCR1, ITGA3, PTPN11, NEDD4L, HDLBP, CXXC1, THBS1, PDE11A, SLC35D2
Column: NIHMS629713-supplement-Supllementary_information_2.xlsx-S_Table_6-Copy_Number-Unnamed_66
Caption: matched normal material from 230 previously untreated lung adenocarcinoma patients who provided informed consent (**Supplementary Table 1**)

Genes (67): IRF1, CPLANE1, ST8SIA3, TJP1, SLN, RTF1, TNFRSF10C, ALG12, RNF115, CDKN2AIP, PDCD2L, RIMOC1, FKBP7, KRTAP19-1, CXCR2, PLA2G5, WDR7, SLC2A2, VAMP7, PXMP2, ADAM7, PPP2R5E, NME2, ITGB4, MTO1, NUP42, CORT, TESK1, LOX, HOXD1, GRK5, HS6ST2, PRB3, PIEZO1, NELL2, FRMPD1, PROM1, HBEGF, TNFRSF10A, OVGP1, S100A13, IL6ST, UBA2, SH3GL1, MST1R, RCVRN, CX3CR1, ZFP42, CITED2, SORL1, USP25, DOCK2, ZNF529, PRKAB1, KLC4, RBPMS, PPP2R2A, IGF2BP2, PEX5, UBE2G1, SELENBP1, IL13, HMGN2, TSHR, SLC12A6, SLC14A2, HOOK3
Column: NIHMS629713-supplement-Supllementary_information_2.xlsx-S_Table_6-Copy_Number-Unnamed_67
Caption: matched normal material from 230 previously untreated lung adenocarcinoma patients who provided informed consent (**Supplementary Table 1**)

Genes (67): VRK1, RPA1, CLDN16, DUSP1, PRPF3, HAMP, CYFIP1, TNFRSF10B, PPP3CC, DPYSL3, SNAPC2, TRPV1, SPATA4, TGFBR1, ZNF510, PDZK1, SERPINB7, TNFRSF10D, FGF17, CD180, MEX3C, PIGN, CEP89, PRB4, KCNJ2, SHC1, TMOD4, PARP8, SRPRA, TRIM55, MYD88, DONSON, NPTX1, PLOD1, HIBADH, KCNN2, PLCXD3, IL9, KRTAP13-2, FRMD7, PRKCH, HBS1L, HMGCL, LZTS1, PNISR, MAP3K20, IRF1, DHX38, NINJ2, PZP, PAK4, BTBD9, HOXD3, CRELD2, GRAPL, RASGRP1, SORL1, SOX2, CPT2, PHOX2B, CYP8B1, PSMD9, ANGPT4, DEFB4B, GRID1, PXN, TP53BP1
Column: NIHMS629713-supplement-Supllementary_information_2.xlsx-S_Table_6-Copy_Number-Unnamed_68
Caption: matched normal material from 230 previously untreated lung adenocarcinoma patients who provided informed consent (**Supplementary Table 1**)

Genes (69): FOXP4, HPCA, DRD1, PDE10A, IST1, SPEF2, PRH1, TNFRSF10C, NOP2, MAN2A1, KCNJ16, RTTN, SACK1G, HABP4, EBF1, HCN1, NOL4, SEC22B, LGMN, SFRP1, RAN, RPL26, TNPO1, TLE1, SCNN1A, PTPN11, PRKAB2, HOXD4, KRTAP13-3, HABP2, CRYZ, LDB2, INHA, ESF1, PRODH2, IL13, SRPRA, DNAJC10, SSR3, CBX3, KCNN2, MYL3, XPO7, DNAJC5B, NCBP2, LRP2BP, STK11, ST14, MMGT1, DOK2, YWHAE, ADM2, WARS1, RHPN2, ENPP6, SERF2, CERS2, TMX3, SPRR1A, DAG1, HUNK, MGA, IBTK, EXOSC10, TNFRSF10A, TYRO3, TMEM147, VBP1, P4HB
Column: NIHMS629713-supplement-Supllementary_information_2.xlsx-S_Table_6-Copy_Number-Unnamed_69
Caption: matched normal material from 230 previously untreated lung adenocarcinoma patients who provided informed consent (**Supplementary Table 1**)

Genes (68): ATP2C2, PIGP, IRF1, KIF2A, ADAMTS12, SFTPC, CSF1, RAB32, STXBP2, KLHDC3, PRH2, ZNF30, SLC26A2, SNX13, MAGEC3, INPP1, SPRR1B, TNFRSF10B, SLIT2, RFC5, SMC5, ZNF185, ZNF232, ST14, HELLS, VPS39, SPINT2, HSPG2, TAGLN, FGF17, DGKG, TLE4, CRNN, FAM110B, SST, PPP1R8, MAP1B, UBE3A, PDE6G, ZCCHC2, PSEN1, KPNB1, SCUBE1, TRMT6, ASB5, CHD1L, CHST8, RIOK3, ZNF451, EFNA5, FSTL5, SETBP1, PXMP2, NKTR, KRTAP23-1, MCF2L2, HOXD8, NTF3, FIGN, XRCC3, SCO1, PSMA5, TRIM35, SLC2A3, MTMR7, GPR176, LECT2, C5orf34
Column: NIHMS629713-supplement-Supllementary_information_2.xlsx-S_Table_6-Copy_Number-Unnamed_70
Caption: matched normal material from 230 previously untreated lung adenocarcinoma patients who provided informed consent (**Supplementary Table 1**)

Genes (66): DLL3, TNPO1, MCC, FAAP24, STOX2, PXN, OLR1, PTGFRN, CSF3R, PTMS, LMNB1, DOK2, ISL1, CARD6, TNFRSF11A, CLEC3A, HOXD9, RAB28, KPNA2, CNTN3, EGR1, IQCE, KCNG2, SPC25, PDK2, SHBG, BOLA1, RFX4, TLN1, EVPLL, VAMP1, KRTAP6-1, HAO1, TBXA2R, TGS1, FAM120A, SLC26A8, ATP11B, MKRN3, HBEGF, ZNF532, PTAFR, SENP6, OR1A1, SLC7A2, KATNA1, HTR1D, RIPPLY3, TRABD, PSMC1, TNFRSF10A, DAZL, SPRR2A, TECTA, RHOBTB2, MYOM2, HHEX, INPP5D, YY1, ADGRG4, PDE4DIP, KCTD15, ANXA2R, ENTREP2, NAA10, TAGLN
Column: NIHMS629713-supplement-Supllementary_information_2.xlsx-S_Table_6-Copy_Number-Unnamed_71
Caption: matched normal material from 230 previously untreated lung adenocarcinoma patients who provided informed consent (**Supplementary Table 1**)

Genes (67): SETDB1, LGALS3BP, OIP5, CCNDBP1, ELAC1, CFAP97, MBD2, DLGAP2, TCF3, FBXL4, TDRD12, KRTAP6-2, LGALS9C, APH1A, XKR4, TMOD1, TECTA, GPR119, VPS8, ETF1, IRS1, HK1, POP4, RBM11, VPS13A, MEF2C, SLC2A4, PECAM1, PTPN6, ABCD4, CTBS, ITGA1, DUSP1, PDHB, SLC30A4, OR1D5, CHST4, DLG1, THY1, SUN1, LNPEP, RAP1GAP, RWDD4, SMOX, PLEKHF1, F8A1, RPL6, ABCD3, TFRC, PNPLA3, SPRR2B, RAN, SLC18A1, KIF13B, TAF8, PDE3A, CWC22, CEP43, ASH2L, HTR6, LECT2, FGF17, DPF3, KIAA0232, HOXD10, ZNF622, TEAD4
Column: NIHMS629713-supplement-Supllementary_information_2.xlsx-S_Table_6-Copy_Number-Unnamed_72
Caption: matched normal material from 230 previously untreated lung adenocarcinoma patients who provided informed consent (**Supplementary Table 1**)

Genes (62): MAP3K1, PSTPIP2, RFC5, SLC20A2, RPLP0, CCDC167, DOK2, HOXD11, CTH, UPK2, SELENOO, RAP1A, G6PC2, SV2A, SEPTIN4, LMNB1, LMBRD2, RAD51B, ACAP2, MFHAS1, TNFRSF1A, THPO, BAHD1, AGTPBP1, HMX2, PCMTD1, FNIP2, EBF1, SOSTDC1, F2R, SCAF8, ZNF407, PSD3, HCST, UBL4A, ID3, RHCE, MPHOSPH6, DNASE1L3, ITGA2, WDR1, NPAP1, RBM42, PTPRO, THOP1, LLGL2, PDE6H, MTMR7, KRTAP6-3, DMKN, TPM2, PFKFB4, SOX15, FBXO9, GPR68, PRIMPOL, LOX, CRLS1, PLEKHO1, KCNJ13, THY1, OR1E1
Column: NIHMS629713-supplement-Supllementary_information_2.xlsx-S_Table_6-Copy_Number-Unnamed_73
Caption: matched normal material from 230 previously untreated lung adenocarcinoma patients who provided informed consent (**Supplementary Table 1**)

Genes (65): KCNN2, TLE2, LEPROTL1, UPK1A, ARHGAP36, SEC62, TMEM187, RFX4, HS3ST1, TRIML2, SMIM11, CD180, PRKAR1A, BICD2, HNRNPF, TCL1A, HDAC10, PLEKHA3, STAR, LRFN3, TAB2, SH3RF1, OSBPL3, EFNA5, MTMR7, PIK3C2G, C8orf34, ENTPD4, MOCS2, ZBTB16, C1QTNF3, CLIP1, CTPS1, BAG4, EIF3J, SALL3, UBXN7, HOXD12, TXN, HYPK, TNFRSF9, SPRR2D, PEX5, UPK2, CNDP2, PIAS2, MOK, PTCRA, ADISSP, MAP2, ACP6, OR1E2, DOCK3, LPO, PLCD1, F2RL1, LNPEP, KRTAP19-2, TPI1, SLC17A5, FAN1, RBM8A, VAMP2, EMC8, RHD
Column: NIHMS629713-supplement-Supllementary_information_2.xlsx-S_Table_6-Copy_Number-Unnamed_74
Caption: matched normal material from 230 previously untreated lung adenocarcinoma patients who provided informed consent (**Supplementary Table 1**)

Genes (66): RPL6, RTL6, GPR65, TULP3, EGR1, JMJD7-PLA2G4B, HNRNPH3, LOX, ZBTB16, TUBB3, SF3B4, WIPI2, GPHRB, MAFG, ENTPD4, CEP152, LAGE3, KCNAB1, RXFP1, RPL5, PRKCA, INPP5B, ATXN2, CDK20, PLXNB1, MSH3, TMEM87A, SCRN3, PKP2, FETUB, STC1, OR1G1, CCDC152, FGFBP1, CORO2A, SMAD5, CLDN24, RELCH, SPRR2E, EMB, HOXD13, MYO1B, KRTAP19-3, CYP2J2, RPA2, TMEM68, ZNF202, SEL1L, DZANK1, SASH1, ARHGAP33, DRD3, SLC7A9, PABIR2, CTDP1, IGFLR1, TP53, ARHGEF10, VAV1, CDH20, PZP, F2RL2, KIF2A, MYOM2, SLC39A14, CCDC110
Column: NIHMS629713-supplement-Supllementary_information_2.xlsx-S_Table_6-Copy_Number-Unnamed_75
Caption: matched normal material from 230 previously untreated lung adenocarcinoma patients who provided informed consent (**Supplementary Table 1**)

Genes (64): TLX1, VWF, FILIP1, ETF1, FXR1, CEMIP2, KCNJ18, WDR88, MIS18A, TNPO1, MYL1, AGFG1, RPL11, INTS1, FGF20, PRB1, POU1F1, TACC1, STMN1, SLC10A3, SOCS6, KRTAP19-4, RPLP0, PABIR3, OR3A3, PHYHIP, CFDP1, UBE2G1, MADCAM1, SORT1, SPCS3, CYP4V2, FASTKD1, POLDIP3, MAP4K1, RAD52, MAPKBP1, CYP4A11, MROH2B, NUMB, SPTLC3, MAP2K6, ADHFE1, ZNF202, CD180, SELPLG, DLGAP2, MAN2A1, F12, MAP3K3, SPRR2F, RPAP1, SRSF5, CDH19, LAMP3, CCDC102B, DUSP7, PIAS3, SNAP23, OAZ3, CUL5, NAIP, XPA, SYNE1
Column: NIHMS629713-supplement-Supllementary_information_2.xlsx-S_Table_6-Copy_Number-Unnamed_76
Caption: matched normal material from 230 previously untreated lung adenocarcinoma patients who provided informed consent (**Supplementary Table 1**)

Genes (62): SFSWAP, NDUFS4, RBFA, CYP4B1, GOLGA8A, ADAMDEC1, HEBP2, CLIP1, MFHAS1, ZNF189, SPRR2G, B4GALT6, AP5S1, MRPS21, TINAG, TIMM21, MAP1B, ZFP30, SHISAL1, C19orf12, NAB1, ADAM21, TP63, SF3A2, FABP6, KRTAP19-5, BARX2, FGF23, SIX1, TKTL1, EGFLAM, TRAPPC11, PRB3, TSPAN13, SMAD5, MPO, HPS1, TRPV1, SEMA6C, SLC75A1, ZNF658, ALDH1A2, KDM5A, SORBS3, WTIP, OARD1, F2R, VDAC3, CUL5, TTC21B, NFAT5, LECT2, DVL3, KBTBD11, SLC25A11, UBXN2B, LCK, RPS6KA1, KCNMB3, DNAJB2, PRPSAP1, PRKAR2A
Column: NIHMS629713-supplement-Supllementary_information_2.xlsx-S_Table_6-Copy_Number-Unnamed_77
Caption: matched normal material from 230 previously untreated lung adenocarcinoma patients who provided informed consent (**Supplementary Table 1**)

Genes (65): ZNF792, PAM, CENPU, MFAP5, SLC8A3, POLR3C, KIRREL2, ZFAND5, ADAMTSL4, DOC2B, HTR7, MCC, SPRR3, TMEM74B, WWP2, NDUFAF4, CCDC28A, MATN1, HSPD1, ST8SIA5, ATXN2, CLPP, SNRPF, NADK2, GREM1, LMNB1, HERC2, WRN, BARX2, YWHAE, PRB4, KIF6, DDI2, RECQL, SLC66A2, ADAM20, NUCLEOLIN, CNOT7, METTL8, ZNF639, NPM2, TRIM37, SPANXB1, SLC16A1, IKBKG, F2RL1, ENTPD4, PRKCD, TXNL1, SHANK3, MAEA, KRTAP19-6, PSMC5, MAN2A1, SPATA31A7, ZNF507, ZPR1, ECT2, PXDNL, EIF2AK1, CHRD, SORBS3, RTF1, DAB1, FAT2
Column: NIHMS629713-supplement-Supllementary_information_2.xlsx-S_Table_6-Copy_Number-Unnamed_78
Caption: matched normal material from 230 previously untreated lung adenocarcinoma patients who provided informed consent (**Supplementary Table 1**)

Paper: PMC4231481 (part 2 of 10)
